Gene lists read by software from the paper's tables and supplementary files (Rummagene). Names were converted to human gene symbols, whatever the organism studied; row order is not kept.

Genes (5): NGF, SCN11A, PRDM12, SCN9A, NTRK1
Column: v1.xml-Table_1-Gene

Paper: PMC13763330
